Gene lists read by software from the paper's tables and supplementary files (Rummagene). Names were converted to human gene symbols, whatever the organism studied; row order is not kept.

Genes (10): OXSM, RPN1, NUBPL, GYS1, LRPPRC, NCKAP1, NDUFA11, NDUFS1, SLC3A2, SLC7A11
Column: 41598_2023_45295_MOESM1_ESM.docx-0-gene; 41598_2023_45295_MOESM1_ESM.docx-1-Gene
Caption: A total of ten disulfidptosis-related genes were selected from previous studies, including GY**S1**  Supplementary Tables

Paper: PMC10589205
